Paper: PMC7341841
Gene lists read by software from the paper's tables and supplementary files (Rummagene). Names were converted to human gene symbols, whatever the organism studied; row order is not kept.

Column: 41398_2020_908_MOESM4_ESM.docx-0-EtOH_vs_Cortisol
Caption: with EE alone (Fig. 3a). The complete gene expression analysis is presented in Table **S1**  Table S1
Genes (147): RNASET2, RBP1, CST3, PLPPR4, MT2A, NEDD4L, MYCN, RPS7, NEBL, LYPD6, ATP2B4, TMSB15A, PTH1R, PAQR8, ELMO1, KBTBD11, PGAM2, COL1A2, SEMA5B, SYTL2, MT1X, NEFL, COL23A1, KLHL29, C1QTNF1, NRCAM, SRC, MOB3B, DLK1, MEIS2, KIFC1, TPPP3, FOXJ1, MCOLN2, ALDOC, BCL6, ALDH1L1, FAM181A, CNTNAP2, PARP8, GPD1L, ADAP1, MT1G, IGSF11, RAMP1, PLEKHA4, PDE8B, KLF9, PSRC1, MT3, DNAJB6, DESI1, ABCC3, VGF, SLC4A4, SRPX, FKBP5, NUAK1, BMP6, NPAS1, CNR1, SPP1, ASMTL, HBQ1, ADM2, CHPT1, COX5B, NKX6-2, MYC, BCCIP, SMARCB1, ANAPC1, PRSS23, PPP2R2B, ALPK2, MGST1, PDGFA, PRR5, HBA2, SLC25A19, DLL3, BCAT2, FAM107A, ITGA10, RHBDF2, MRPS23, NEFM, TUBB4B, TNC, NT5DC3, MT1A, DYNC1I1, PIMREG, TUBB, GMDS, POU3F2, MFNG, SFXN4, NNAT, FBLN1, RALYL, CAPN5, IL11RA, SOCS2, ASS1, GAS1, LAMB1, CCL2, BBS2, MAMDC2, CBS, CDC50A, BCL11A, NAV2, RND3, ZBTB16, ANGPTL4, MATK, ADAM19, PDGFRA, PLP1, CCND3, EPB41L3, CAPN9, CEACAM1, IGFBP3, HDC, SNCAIP, RGS10, BCAN, TEAD2, CXCR4, ADM, SERPINF1, TSC22D3, GADD45A, MAP1B, SBK1, TCF3, CALB2, GLRX, SOX11, CXADR, SLCO2A1, POLR3G, EYA4, MAP1LC3C

Column: 41398_2020_908_MOESM4_ESM.docx-0-EtOH_vs_Cortisol_1
Caption: with EE alone (Fig. 3a). The complete gene expression analysis is presented in Table **S1**  Table S1
Genes (125): RPS7, PAQR8, DLK1, MATK, FAM181A, GAS1, ATP2B4, SBK1, PIMREG, EYA4, BBS2, BMP6, FAM107A, PDE8B, BCAT2, PRSS23, NEFM, NRCAM, DNAJB6, TPPP3, TUBB, CDC50A, HDC, TEAD2, PPP2R2B, MAMDC2, ASMTL, ELMO1, ADAP1, BCL6, PLEKHA4, CCL2, ASS1, SLC25A19, PSRC1, GMDS, KIFC1, SYTL2, PDGFA, CHPT1, PARP8, TNC, LAMB1, TCF3, SOCS2, MAP1LC3C, DESI1, SRC, LYPD6, BCCIP, CALB2, SFXN4, NT5DC3, MYC, NEDD4L, NEFL, CEACAM1, ZBTB16, ADM2, IGSF11, MFNG, PTH1R, MGST1, DLL3, RND3, NAV2, BCL11A, VGF, KLHL29, KBTBD11, ANAPC1, CNTNAP2, IL11RA, SERPINF1, COL23A1, PDGFRA, MRPS23, PGAM2, ADAM19, ADM, IGFBP3, HBQ1, ITGA10, MAP1B, MOB3B, DYNC1I1, SLC4A4, TUBB4B, SPP1, C1QTNF1, RGS10, MCOLN2, POLR3G, SMARCB1, BCAN, SOX11, EPB41L3, GPD1L, MYCN, RHBDF2, SRPX, FOXJ1, RBP1, GADD45A, TMSB15A, CXCR4, SEMA5B, MEIS2, RNASET2, PLP1, CAPN5, COX5B, NNAT, ABCC3, NUAK1, GLRX, PRR5, ALPK2, SNCAIP, CXADR, CST3, NKX6-2, ANGPTL4, CBS, POU3F2

Column: 41398_2020_908_MOESM4_ESM.docx-0-EtOH_vs_Cortisol_2
Caption: with EE alone (Fig. 3a). The complete gene expression analysis is presented in Table **S1**  Table S1
Genes (91): SLC25A19, DYNC1I1, CBS, TUBB, NEFL, CCL2, SRC, MGST1, PSRC1, POLR3G, COL23A1, CXADR, SMARCB1, PRSS23, CST3, BCAN, RHBDF2, CEACAM1, SERPINF1, CALB2, PAQR8, TCF3, KIFC1, GMDS, NUAK1, MEIS2, NEFM, ALPK2, PDGFRA, DLK1, MYCN, PGAM2, MAP1B, ADAM19, CHPT1, MRPS23, MYC, PTH1R, VGF, GPD1L, TPPP3, CDC50A, CAPN5, RNASET2, MAMDC2, PPP2R2B, POU3F2, PIMREG, ASMTL, SBK1, FOXJ1, TMSB15A, LAMB1, EYA4, PLEKHA4, MATK, MOB3B, TNC, PDGFA, NKX6-2, LYPD6, BCAT2, ADM, SFXN4, DNAJB6, ADAP1, NAV2, ANGPTL4, NNAT, BCL11A, ANAPC1, RGS10, BCCIP, ELMO1, SNCAIP, ADM2, ASS1, CXCR4, RND3, COX5B, MAP1LC3C, ATP2B4, GAS1, FAM181A, TEAD2, BCL6, KLHL29, KBTBD11, PRR5, DESI1, TUBB4B
